Paper: PMC8253514 (part 1 of 2)
Gene lists read by software from the paper's tables and supplementary files (Rummagene). Names were converted to human gene symbols, whatever the organism studied; row order is not kept.

Column: Data_Sheet_2.xlsx-Table_S4-Unnamed_8
Caption: of 11 Welsh sheep samples from the same set, representing one sample per breed (**Supplementary Table 1**)  Click here for additional data file
Genes (29): NFYB TDRD15 ZNF521 NTPCR GABRA4 SIM2 STMN1 IGFBP7 NPAP1 NAA11 CDK5RAP2 NKTR ZNF280D LRIG1 GALNTL6 GPATCH2L CNTN5 DHX35 SOCS6 CASP5 TRH GBA3 SOCS5 IRAG2 GALC RPL35 TRIM42 HDIP1 ANXA1

Column: Data_Sheet_2.xlsx-Table_S4-Unnamed_9
Caption: of 11 Welsh sheep samples from the same set, representing one sample per breed (**Supplementary Table 1**)  Click here for additional data file
Genes (28): MEGF9 TLE4 FTL MNS1 RBBP8 PPARGC1A POLR2B MED4 RTTN IFT43 DNAI7 CLSTN2 SS18L2 MCFD2 SPRY2 SS18 GABRB1 NUP42 PCNX2 PAQR3 SLC25A26 ALDH1A1 TAMM41 MYLK3 APOB SACK1D CLDN14 GPR65

Column: Data_Sheet_2.xlsx-Table_S4-Unnamed_10
Caption: of 11 Welsh sheep samples from the same set, representing one sample per breed (**Supplementary Table 1**)  Click here for additional data file
Genes (27): DHX15 RPS29 SEC22C DDI1 EYS COMMD8 MAP3K21 TGFB3 PIGF PPP1R16B PSMA8 GPNMB NOA1 NPL CD226 SLC25A36 LDAH TMC1 TEX9 ORC6 TMCC1 HLCS KBTBD8 GK2 FBXW2 TLE1 BCAT1

Column: Data_Sheet_2.xlsx-Table_S4-Unnamed_11
Caption: of 11 Welsh sheep samples from the same set, representing one sample per breed (**Supplementary Table 1**)  Click here for additional data file
Genes (25): DOK6 SIPA1L2 ESRRB NDFIP2 VPS35 KLHL7 ZBTB47 HS1BP3 METTL16 ACTR5 SUCLG2 REST ZFAND5 BMP2K SOD3 ETFRF1 CHAF1B SPATA31D1 TCF12 PHF3 PDGFD GABRA2 RHOQ SPSB4 TAF4B

Column: Data_Sheet_2.xlsx-Table_S4-Unnamed_12
Caption: of 11 Welsh sheep samples from the same set, representing one sample per breed (**Supplementary Table 1**)  Click here for additional data file
Genes (26): RFX7 PTP4A1 SLC32A1 GRIA4 CCDC149 ATP10D PSMD5 KCTD1 CCDC102B GDA SHCBP1 SPINK2 MORC3 PSAT1 RHOB TTLL5 MALSU1 KCNK1 KLHL40 ATP6V1E2 SLITRK1 ANXA3 MAGI1 KRAS PXYLP1 PLXND1

Column: Data_Sheet_2.xlsx-Table_S4-Unnamed_13
Caption: of 11 Welsh sheep samples from the same set, representing one sample per breed (**Supplementary Table 1**)  Click here for additional data file
Genes (26): CGNL1 MSANTD4 GABRG1 HHATL ZBTB38 BRINP1 ERG28 HOPX GPT2 CBLN2 LMNTD1 TAFA1 C9orf57 CEP78 DISC1 ANTXR2 HRH4 SLITRK6 KCNIP4 TTC7A H1-8 ADIG IGF2BP3 RIPPLY3 PUM2 C8orf33

Column: Data_Sheet_2.xlsx-Table_S4-Unnamed_14
Caption: of 11 Welsh sheep samples from the same set, representing one sample per breed (**Supplementary Table 1**)  Click here for additional data file
Genes (26): DOP1B FRAS1 SDC1 KBTBD3 HTATSF1 SPMAP2L RALGAPB LGI2 TMX3 TMEM247 ZNF34 HYCC1 VGLL4 AQP4 SLC35F3 DNAJA2 PHF24 C9orf85 RASSF8 VASH1 ADAMTS9 NEDD4 RASA2 PHF19 CORIN VIPR1

Column: Data_Sheet_2.xlsx-Table_S4-Unnamed_15
Caption: of 11 Welsh sheep samples from the same set, representing one sample per breed (**Supplementary Table 1**)  Click here for additional data file
Genes (25): ANGEL1 RNF7 MAFB RPL8 GCOM1 SLITRK5 AASDHPPT PACRGL GNPDA2 DRC4 CCDC13 TAFA4 TRAF1 ARL9 PRDM8 DNAJB5 TRA2A PIGP BHLHE41 RHO STPG4 NETO1 IMPACT LAPTM4A COA6

Column: Data_Sheet_2.xlsx-Table_S4-Unnamed_16
Caption: of 11 Welsh sheep samples from the same set, representing one sample per breed (**Supplementary Table 1**)  Click here for additional data file
Genes (24): C5 EOGT TOMM7 SRP72 SSPN ANKRD49 GUF1 TTC3 LRRC74A LYZL4 OSBPL1A DSEL DBNDD1 CALM3 SPATA31G1 GRK7 ZNF7 FGF5 MATN3 PRTG LBP SEPSECS TARBP1 IFT122

Column: Data_Sheet_2.xlsx-Table_S4-Unnamed_17
Caption: of 11 Welsh sheep samples from the same set, representing one sample per breed (**Supplementary Table 1**)  Click here for additional data file
Genes (22): MBD4 EPAS1 BPI PAICS VCP CBR3 BATF KLHL29 PYGO1 COMMD5 MRE11 SOX5 TMF1 DEF8 NMNAT3 CCDC126 ZBTB21 YIPF7 CHST9 NACA SLIT2 CFAP299

Column: Data_Sheet_2.xlsx-Table_S4-Unnamed_18
Caption: of 11 Welsh sheep samples from the same set, representing one sample per breed (**Supplementary Table 1**)  Click here for additional data file
Genes (24): CCK UBA3 CBR1 IL6 DNAAF4 EFCAB12 FANCG FBXO15 KCTD8 IRF2BPL CNTRL PPAT GPR83 CABYR RBP1 MRPL1 KIAA1755 IRF2BP2 EPCAM TUBB3 ARHGAP39 PI4K2B WDR35 ITPR2

Column: Data_Sheet_2.xlsx-Table_S4-Unnamed_19
Caption: of 11 Welsh sheep samples from the same set, representing one sample per breed (**Supplementary Table 1**)  Click here for additional data file
Genes (24): TIMM21 VPS26C C8orf82 PIGO IZUMO1R CNOT6L AASDH ARL6IP5 ZCCHC4 TGM2 PIERCE2 TTC39C CIPC CYP8B1 ATP1B3 GRXCR1 TTC32 EGLN1 MC1R INTS13 DBF4 RPL32 RAB14 MSH2

Column: Data_Sheet_2.xlsx-Table_S4-Unnamed_20
Caption: of 11 Welsh sheep samples from the same set, representing one sample per breed (**Supplementary Table 1**)  Click here for additional data file
Genes (23): SETD4 CXCL13 GSN TCF25 ATAD2B TRAK1 CCPG1 FGFR1OP2 CAND2 KCNK12 RBP2 CRACD TOP1 JDP2 STOML2 ANAPC4 ABCB1 OR4C16 CYB5A SPRTN LRRC24 LAMA3 LMOD3

Column: Data_Sheet_2.xlsx-Table_S4-Unnamed_21
Caption: of 11 Welsh sheep samples from the same set, representing one sample per breed (**Supplementary Table 1**)  Click here for additional data file
Genes (22): SLC34A2 PRKCE CEP135 RPRD1B CCNG2 TMEM40 UBXN2A LRRC14 ANKRD29 PRICKLE2 ATOSB PIGB ZDHHC22 DYRK1A COPB2 EXOC8 RAPGEF5 TM7SF3 STOM GASK1A C18orf63 NETO2

Column: Data_Sheet_2.xlsx-Table_S4-Unnamed_22
Caption: of 11 Welsh sheep samples from the same set, representing one sample per breed (**Supplementary Table 1**)  Click here for additional data file
Genes (22): TMEM81 MSH6 NPC1 SPIRE2 MFSD2B SEL1L3 TMEM63C DIPK1C GNPAT UNC13B ATG7 RUNDC3B FRMD4B MED21 RECQL4 TFDP2 ALDH1A2 BMP3 EXOC1 PLCG1 SNRK KCNJ6

Column: Data_Sheet_2.xlsx-Table_S4-Unnamed_23
Caption: of 11 Welsh sheep samples from the same set, representing one sample per breed (**Supplementary Table 1**)  Click here for additional data file
Genes (21): RAB27A DCDC2C ULK4 SLC25A40 FBXO11 FANCA CCNI MRPS22 TTI1 WDCP SMIM20 CNDP2 PSMD6 EXOC1L STK38L NGB RMC1 FSAF1 KCNJ15 RAF1 SLC33A2

Column: Data_Sheet_2.xlsx-Table_S4-Unnamed_24
Caption: of 11 Welsh sheep samples from the same set, representing one sample per breed (**Supplementary Table 1**)  Click here for additional data file
Genes (20): BMAL2 CNDP1 ATXN7 RIOK3 NMU GK5 ANO10 ALLC ZNF276 SLIRP FOS TRIM67 HRH1 ERG CDCA7L VSTM2L RBPJ FKBP1B FOXH1 RSL24D1

Column: Data_Sheet_2.xlsx-Table_S4-Unnamed_25
Caption: of 11 Welsh sheep samples from the same set, representing one sample per breed (**Supplementary Table 1**)  Click here for additional data file
Genes (21): FAM89A RUNX1 ZNF407 SPATA2L PDCL2 ABHD5 KIFC2 AQP9 SLC35D4 CCKAR POMT2 XRN1 MKRN2 PRKG2 COLEC11 SF3B6 SRBD1 ETNK1 ABCB4 LPIN3 THOC7

Column: Data_Sheet_2.xlsx-Table_S4-Unnamed_26
Caption: of 11 Welsh sheep samples from the same set, representing one sample per breed (**Supplementary Table 1**)  Click here for additional data file
Genes (21): SOWAHB CDH19 GSTZ1 MKRN2OS FOXN2 EMILIN3 PRR23A CABLES1 CLOCK ZFTRAF1 RNF14 TBC1D19 CDK10 SMCO2 C3orf49 ARV1 CROT CTNNB1 CLIC6 TP53I3 RNASEH1

Column: Data_Sheet_2.xlsx-Table_S4-Unnamed_27
Caption: of 11 Welsh sheep samples from the same set, representing one sample per breed (**Supplementary Table 1**)  Click here for additional data file
Genes (21): PPP1R21 CDH2 LCORL ADI1 PTGR3 TMEM243 ETS2 PFN4 TSEN2 TMED8 C2CD5 TONSL TMEM165 TOMM20 ATR SPATA33 SNTN CTNNBL1 LIPC SHROOM3 ZNF621

Column: Data_Sheet_2.xlsx-Table_S4-Unnamed_28
Caption: of 11 Welsh sheep samples from the same set, representing one sample per breed (**Supplementary Table 1**)  Click here for additional data file
Genes (21): FAM228B ZNF619 RBM34 VPS28 SYNPR CCT2 CHMP1A CCDC158 DMTF1 CHD6 SLC6A1 ADAM10 NCAPG STON1 TDRP SAMD15 C12orf71 SRD5A3 TSHZ1 DSC3 TRAPPC12

Column: Data_Sheet_2.xlsx-Table_S4-Unnamed_29
Caption: of 11 Welsh sheep samples from the same set, representing one sample per breed (**Supplementary Table 1**)  Click here for additional data file
Genes (21): DCAF16 DSC2 SP4 PLS1 KDR NEK9 MINDY2 SLC39A4 TTC13 FBXO25 SIX2 TOPAZ1 PPFIBP1 MITF NNAT STBD1 CDH7 DPEP1 FAM228A EIPR1 PPARG

Column: Data_Sheet_2.xlsx-Table_S4-Unnamed_30
Caption: of 11 Welsh sheep samples from the same set, representing one sample per breed (**Supplementary Table 1**)  Click here for additional data file
Genes (20): NOXRED1 CPNE7 ARID4B CPSF1 ELAPOR2 MYT1L LHCGR BLCAP MRPS35 FAM184B SLC6A11 PRMT2 ENTPD3 DSC1 MDFIC2 ITSN2 ZNF516 TRPC1 RASGEF1B SLTM

Column: Data_Sheet_2.xlsx-Table_S4-Unnamed_31
Caption: of 11 Welsh sheep samples from the same set, representing one sample per breed (**Supplementary Table 1**)  Click here for additional data file
Genes (19): GRM3 ST8SIA1 VIPAS39 SYN2 FAM47E-STBD1 OSR1 PXDN PCOLCE2 TCAIM MED28 UNC13C CADPS ADCK5 S100B ZNF236 C1orf198 SRC ITFG1 SIX3

Column: Data_Sheet_2.xlsx-Table_S4-Unnamed_32
Caption: of 11 Welsh sheep samples from the same set, representing one sample per breed (**Supplementary Table 1**)  Click here for additional data file
Genes (19): ABCB5 RBSN ANKRD11 LAP3 SNTG2 ETF1 PIK3CB ZNF445 SLC52A1 SCARB2 NCOA1 FOXP1 MBP RNF111 MANBAL PIK3R4 MANSC4 GGPS1 ZC2HC1C

Column: Data_Sheet_2.xlsx-Table_S4-Unnamed_33
Caption: of 11 Welsh sheep samples from the same set, representing one sample per breed (**Supplementary Table 1**)  Click here for additional data file
Genes (17): AHSA1 KLHL42 ILRUN SLC22A31 TBCE MRPS25 EIF1B PTRHD1 GALR1 NUP54 FAIM CCNB2 GHRH CAMKMT FBXL6 IBSP DIP2A

Column: Data_Sheet_2.xlsx-Table_S4-Unnamed_34
Caption: of 11 Welsh sheep samples from the same set, representing one sample per breed (**Supplementary Table 1**)  Click here for additional data file
Genes (17): ITGB8 CMAS SALL3 MLH3 CATSPERQ ZNF852 CEP70 CDH15 FSHR ART3 COL6A6 RPN2 CENPO MEPE MYO1E NR2C2 B3GALNT2

Column: Data_Sheet_2.xlsx-Table_S4-Unnamed_35
Caption: of 11 Welsh sheep samples from the same set, representing one sample per breed (**Supplementary Table 1**)  Click here for additional data file
Genes (17): FMN2 U2SURP MACC1 PTHLH CXCL11 PREPL FAM81A ATP2B2 ZNF660 ACSF3 SPP1 MROH8 ATP9B EIF2B2 ADCY3 SCRT1 PCNT

Column: Data_Sheet_2.xlsx-Table_S4-Unnamed_36
Caption: of 11 Welsh sheep samples from the same set, representing one sample per breed (**Supplementary Table 1**)  Click here for additional data file
Genes (17): USF1 FGD5 SLC3A1 ABCC9 RBL1 NFATC1 DGAT1 TMEM196 SPTLC2 PKD2 PHKB DNAJC27 GCNT3 CXCL10 C21orf58 ZNF197 ESYT3

Column: Data_Sheet_2.xlsx-Table_S4-Unnamed_37
Caption: of 11 Welsh sheep samples from the same set, representing one sample per breed (**Supplementary Table 1**)  Click here for additional data file
Genes (16): GNPDA1 ABCG2 HSF1 PGF YBEY ZNF35 CHST2 PPM1B CBFA2T3 EFR3B KCNJ8 CXCL9 POLR1F SEC13 CTDP1 GTF2A2

Column: Data_Sheet_2.xlsx-Table_S4-Unnamed_38
Caption: of 11 Welsh sheep samples from the same set, representing one sample per breed (**Supplementary Table 1**)  Click here for additional data file
Genes (16): KCNG2 BNIP2 SAMHD1 MCM3AP RPS6KL1 GHRL RPL7 GYS2 SEMA3D BOP1 SDAD1 PPM1K MYRIP PABPN1L POMC MRAS

Column: Data_Sheet_2.xlsx-Table_S4-Unnamed_39
Caption: of 11 Welsh sheep samples from the same set, representing one sample per breed (**Supplementary Table 1**)  Click here for additional data file
Genes (16): SLC66A2 NME9 LSS LRPPRC NT5C1B TLDC2 NAAA HERC6 WDR72 DLST SPX MROH1 TMEM42 ZNF502 TRAPPC2L FERD3L

Column: Data_Sheet_2.xlsx-Table_S4-Unnamed_40
Caption: of 11 Welsh sheep samples from the same set, representing one sample per breed (**Supplementary Table 1**)  Click here for additional data file
Genes (15): TXNL4A PTPRT KIAA1143 SPATC1L RDH14 PPEF2 GALNS ABCG8 HERC5 GOLT1B ZDHHC3 ALKBH1 TWIST1 HGH1 ARMC8

Column: Data_Sheet_2.xlsx-Table_S4-Unnamed_41
Caption: of 11 Welsh sheep samples from the same set, representing one sample per breed (**Supplementary Table 1**)  Click here for additional data file
Genes (15): SLC9A9 FAM194C APRT MTCL2 DNMT3A FTCD PIGY ABCG5 PROX2 HDAC9 WDR97 RBFA CCDC91 KIF15 USO1

Column: Data_Sheet_2.xlsx-Table_S4-Unnamed_42
Caption: of 11 Welsh sheep samples from the same set, representing one sample per breed (**Supplementary Table 1**)  Click here for additional data file
Genes (14): PYURF SNW1 COL6A5 TATDN2 CDT1 MAF1 DTNB HNRNPD DYNC2LI1 SEMA3A RECQL DSN1 ADNP2 CCDC174

Column: Data_Sheet_2.xlsx-Table_S4-Unnamed_43
Caption: of 11 Welsh sheep samples from the same set, representing one sample per breed (**Supplementary Table 1**)  Click here for additional data file
Genes (12): EXOSC7 COL6A2 HERC3 PIEZO1 ASXL2 PYROXD1 PRPS1L1 SHARPIN NAP1L1 PLEKHH2 IRAK2 NDRG3

Column: Data_Sheet_2.xlsx-Table_S4-Unnamed_44
Caption: of 11 Welsh sheep samples from the same set, representing one sample per breed (**Supplementary Table 1**)  Click here for additional data file
Genes (13): VHL IAPP ADCK1 NAP1L5 SLA2 HNRNPDL CYC1 COL6A1 SEMA3E THADA KCNS3 CLEC3B CTU2

Column: Data_Sheet_2.xlsx-Table_S4-Unnamed_45
Caption: of 11 Welsh sheep samples from the same set, representing one sample per breed (**Supplementary Table 1**)  Click here for additional data file
Genes (13): FANCD2OS TGIF2-RAB5IF PCBP3 SNX13 SLCO1A2 NRXN3 CDCP1 GPAA1 FAM13A NRXN1 RNF166 G3BP2 KIF3C

Column: Data_Sheet_2.xlsx-Table_S4-Unnamed_46
Caption: of 11 Welsh sheep samples from the same set, representing one sample per breed (**Supplementary Table 1**)  Click here for additional data file
Genes (11): EXOSC4 MSGN1 MRPL15 ENOPH1 FANCD2 HAAO SNAI3 TGIF2 TIGD2 CAPN7 PCLO

Column: Data_Sheet_2.xlsx-Table_S4-Unnamed_47
Caption: of 11 Welsh sheep samples from the same set, representing one sample per breed (**Supplementary Table 1**)  Click here for additional data file
Genes (12): SH3BP5 GEN1 GPRIN3 MVD CDKL2 OPLAH SLCO1C1 OXER1 MOBP AHR DLGAP4 GRIP2

Column: Data_Sheet_2.xlsx-Table_S4-Unnamed_48
Caption: of 11 Welsh sheep samples from the same set, representing one sample per breed (**Supplementary Table 1**)  Click here for additional data file
Genes (12): AGR3 SLC19A1 EMC3 MTA3 SNCA CYBA AAR2 TMEM158 PDE3A SPATC1 RAB10 TMEM150C

Column: Data_Sheet_2.xlsx-Table_S4-Unnamed_49
Caption: of 11 Welsh sheep samples from the same set, representing one sample per breed (**Supplementary Table 1**)  Click here for additional data file
Genes (12): IL17C METTL6 SMC6 FAR2 AGR2 KCNG3 MMRN1 EPB41L1 GRINA PRRT3 SLC6A6 THAP6

Column: Data_Sheet_2.xlsx-Table_S4-Unnamed_50
Caption: of 11 Welsh sheep samples from the same set, representing one sample per breed (**Supplementary Table 1**)  Click here for additional data file
Genes (12): ZC3H18 LARS2 CNBD2 EAF1 ERGIC2 CCSER1 RCHY1 TSPAN13 GAREM2 PARP10 CRELD1 COX7A2L

Column: Data_Sheet_2.xlsx-Table_S4-Unnamed_51
Caption: of 11 Welsh sheep samples from the same set, representing one sample per breed (**Supplementary Table 1**)  Click here for additional data file
Genes (11): EML4 OVCH1 COL18A1 PLEC SCD5 SCAND1 CACNA2D1 IL17RC ZFPM1 LSM3 HADHA

Column: Data_Sheet_2.xlsx-Table_S4-Unnamed_52
Caption: of 11 Welsh sheep samples from the same set, representing one sample per breed (**Supplementary Table 1**)  Click here for additional data file
Genes (11): XPC TMTC1 HGF EPPK1 COLQ IL17RE PKDCC VSNL1 SEC31A PHF20 ZNF469

Column: Data_Sheet_2.xlsx-Table_S4-Unnamed_53
Caption: of 11 Welsh sheep samples from the same set, representing one sample per breed (**Supplementary Table 1**)  Click here for additional data file
Genes (10): ABCC12 HACL1 SPG7 THAP9 SKIC8 JAGN1 ATP5MK NRBP2 HADHB IPO8

Column: Data_Sheet_2.xlsx-Table_S4-Unnamed_54
Caption: of 11 Welsh sheep samples from the same set, representing one sample per breed (**Supplementary Table 1**)  Click here for additional data file
Genes (10): PUF60 LIN54 SEMA3C POFUT2 RBM39 CAPRIN2 CIDEC ADGRF3 ABCC11 CHCHD4

Column: Data_Sheet_2.xlsx-Table_S4-Unnamed_55
Caption: of 11 Welsh sheep samples from the same set, representing one sample per breed (**Supplementary Table 1**)  Click here for additional data file
Genes (10): SCRIB ROMO1 LONP2 CD36 LIMD1 SLC25A38 BTD PARM1 SELENOI SINHCAF

Column: Data_Sheet_2.xlsx-Table_S4-Unnamed_56
Caption: of 11 Welsh sheep samples from the same set, representing one sample per breed (**Supplementary Table 1**)  Click here for additional data file
Genes (8): WNT7A DENND5B SIAH1 RPUSD3 ADARB1 GNAT3 RAD51AP2 COPS4

Column: Data_Sheet_2.xlsx-Table_S4-Unnamed_57
Caption: of 11 Welsh sheep samples from the same set, representing one sample per breed (**Supplementary Table 1**)  Click here for additional data file
Genes (8): DRC1 CCR8 RBM12 BANP PDCD6 PLAC8 SACM1L ANKRD28

Column: Data_Sheet_2.xlsx-Table_S4-Unnamed_58
Caption: of 11 Welsh sheep samples from the same set, representing one sample per breed (**Supplementary Table 1**)  Click here for additional data file
Genes (8): SLX9 TTLL3 CA5A SLC6A20 OTOF ETFBKMT BTC SPAG4
